Paper: PMC3036141
Source: Rummagene, which extracts columns of genes from supplementary tables. Genes are given as human symbols even where the study used another organism, and not in the table's order.

Column: gmb-33-4-650.nxml--Cluster
Caption: from 7 to 17 (for a subsample of 108 of the original 147 pigs). **Table 2**  Number of heads, average number of observed (NA) alleles per locus, private alleles (Ap) with the highest allele frequency in parentheses, observed (Ho) and expected (He) heterozygosities, and FIS values per cluster and for the subsample of 108 pigs. The contribution of allelic richness (CAr) and gene diversity (CGD) per cluster to the diversity of the subsample is also shownK1K2K3K4K5K6K7K8K9Total
Genes (6): KRT9, KRT3, KRT4, KRT5, KRT1, KRT7
